Source: Rummagene, which extracts columns of genes from supplementary tables. Genes are given as human symbols even where the study used another organism, and not in the table's order.

Genes (6): UCP1, ULK1, ATG7, ATG5, PIK3C3, PNPLA2
Column: fphys-10-00022.nxml--Target_Gene_Intervention
Caption: manipulation of the autophagy pathway, which regulate the browning of WAT and beige adipocyte (**Table 1**)  Summary of recent studies about the effect of direct autophagy gene manipulation or autophagy-related regulators on adipocyte browningATG5ATG7ATG1ATGLUCP1PARKIN or PARK2Mineralocorticoid receptor antagonist: spironolactone (spiro) or drospirenone (DRSP)PIK3C3Thiodigalactoside (TDG)Raspberry ketone

Paper: PMC6360992
